Source: Rummagene, which extracts columns of genes from supplementary tables. Genes are given as human symbols even where the study used another organism, and not in the table's order.

Genes (12): APOE APP BIN1 CLU CR1 CXCL8 EXOC3L2 PICALM PSEN1 PSEN2 SORL1 TNK1
Column: gm265.nxml--Gene
Caption: issue of sAD. The vast majority (> 95%) of AD appears to be sAD [**1**]  Genes most strongly associated with fAD and sAD*APPPSEN1PSEN2APOECLUPICALMEXOC3L2BIN1CR1SORL1GWA_14q32.13TNK1IL8

Paper: PMC3221547
